Paper: PMC12003525
Source: Rummagene, which extracts columns of genes from supplementary tables. Genes are given as human symbols even where the study used another organism, and not in the table's order.

Column: 228_2025_Article_3821.nxml-Table_4-Gene; 228_2025_3821_MOESM1_ESM.pdf-9-Gene
Genes (5): ABCB1, ABCG2, CES1, CYP3A4, CYP3A5

Column: 228_2025_3821_MOESM1_ESM.pdf-0-Gene
Genes (5): ADAMTS9, CYP2C9, FMN1, MACC1, RADIL

Column: 228_2025_3821_MOESM1_ESM.pdf-1-Gene
Genes (5): AP5Z1, DPP10, LSG1, MACC1, MACROD2

Column: 228_2025_3821_MOESM1_ESM.pdf-4-Gene
Genes (7): ABTB2, AP5Z1, C4orf50, FCRL1, MACROD2, OSBP, WWTR1

Column: 228_2025_3821_MOESM1_ESM.pdf-6-Unnamed_7
Genes (7): BAIAP2L2, C4orf50, FCRL1, PLAC8L1, RADIL, RALGAPA2, SHQ1

Column: 228_2025_3821_MOESM1_ESM.pdf-7-Unnamed_7
Genes (9): AP5Z1, GLT1D1, INSL6, JAK2, MACROD2, PDE4D, RBM27, SLC9A9, TMC6

Column: 228_2025_3821_MOESM1_ESM.pdf-10-Region; 228_2025_3821_MOESM1_ESM.pdf-13-Region
Genes (6): ABCB1, CES1, CES2, FGB, FGG, VWF

Column: 228_2025_3821_MOESM1_ESM.pdf-11-Region
Genes (7): ABCG2, CES1, CYP3A5, GGCX, SERPINE1, SERPINF2, SULT1A1

Column: 228_2025_3821_MOESM1_ESM.pdf-12-Region
Genes (5): CYP3A4, F12, FGA, GGCX, THBD

Column: 228_2025_3821_MOESM1_ESM.pdf-14-Region
Genes (7): CES2, CYP3A4, CYP3A5, F12, SERPINE1, SERPINF2, SULT1A1

Column: 228_2025_3821_MOESM1_ESM.pdf-15-Region
Genes (5): ABCG2, FGA, GGCX, SERPINE1, THBD
